Gene lists read by software from the paper's tables and supplementary files (Rummagene). Names were converted to human gene symbols, whatever the organism studied; row order is not kept.

Genes (266): ABL1, ABL2, ACVR1, ACVR1B, ACVR2A, ACVR2B, ACVRL1, AKT1, AKT2, AKT3, ALK, AXL, BLK, BMPR1A, BMPR1B, BMX, BRAF, BRSK1, BRSK2, BTK, BUB1B, CAMK1D, CAMK2A, CAMK2B, CAMK2D, CAMK2G, CAMK4, CAMKK1, CAMKK2, CDC42BPA, CDC42BPB, CHEK1, CHEK2, CLK1, CLK2, CLK3, CLK4, CSF1R, CSK, CSNK1G1, DAPK1, DAPK2, DAPK3, DCLK2, DDR2, DMPK, DSTYK, DYRK1A, DYRK1B, DYRK2, DYRK3, DYRK4, EEF2K, EGFR, EIF2AK1, EIF2AK2, EIF2AK3, EPHA1, EPHA2, EPHA3, EPHA4, EPHA5, EPHA6, EPHA7, EPHA8, EPHB1, EPHB2, EPHB3, EPHB4, ERBB2, ERBB4, FER, FES, FGFR1, FGFR2, FGFR3, FGFR4, FGR, FLT1, FLT3, FLT4, FRK, FYN, GRK2, GRK3, GRK4, GRK5, GRK6, GRK7, HASPIN, HCK, HIPK1, HIPK2, HIPK3, HIPK4, IGF1R, INSR, INSRR, IRAK1, IRAK4, ITK, JAK1, JAK2, JAK3, KDR, KIT, LCK, LIMK1, LIMK2, LRRK2, LTK, LYN, MAP2K1, MAP2K2, MAP2K4, MAP2K5, MAP2K7, MAP3K1, MAP3K10, MAP3K11, MAP3K2, MAP3K20, MAP3K21, MAP3K3, MAP3K5, MAP3K9, MAP4K2, MAP4K4, MAP4K5, MAPK1, MAPK10, MAPK13, MAPK15, MAPK3, MAPK7, MAPK8, MAPK9, MAPKAPK2, MAPKAPK3, MAPKAPK5, MARK1, MARK2, MARK3, MARK4, MASTL, MATK, MELK, MERTK, MET, MINK1, MKNK1, MKNK2, MST1, MST1R, MTOR, MUSK, MYLK, MYLK2, MYLK3, NEK1, NEK11, NEK2, NEK3, NEK4, NEK6, NEK7, NEK9, NLK, NTRK1, NTRK2, NTRK3, NUAK1, NUAK2, PAK1, PAK2, PAK3, PAK4, PAK5, PAK6, PASK, PBK, PDK1, PHKG1, PHKG2, PIM1, PIM2, PIM3, PKMYT1, PKN2, PKN3, PLK1, PLK2, PLK3, PLK4, PRKCA, PRKCG, PRKD2, PRKDC, PRKG1, PRKG2, PRKX, PTK2, PTK2B, PTK6, RET, RIPK2, RIPK4, ROCK1, ROCK2, ROS1, RPS6KA1, RPS6KA2, RPS6KA3, RPS6KA4, RPS6KA5, RPS6KA6, RPS6KB1, RPS6KB2, SGK1, SGK2, SGK3, SIK1, SIK2, SIK3, SLK, SRC, SRMS, SRPK1, SRPK2, SRPK3, STK16, STK17A, STK24, STK25, STK26, STK3, STK33, STK39, SYK, TAOK2, TAOK3, TBK1, TEC, TEK, TGFBR1, TGFBR2, TLK1, TLK2, TNK1, TNK2, TSSK1B, TSSK2, TTBK1, TTBK2, TTK, TXK, TYK2, TYRO3, ULK2, VRK1, VRK2, WEE1, WNK1, WNK2, WNK3, ZAP70
Column: jm2c01905_si_003.xlsx-Assay_conditions-Unnamed_2
Caption: jm2c01905_si_003.xlsx

Paper: PMC10041525
